Paper: PMC10561574
Gene lists read by software from the paper's tables and supplementary files (Rummagene). Names were converted to human gene symbols, whatever the organism studied; row order is not kept.

Column: TEMI_A_2263592_SM7082.xlsx-B_-_WT_Zika_virus-Emerged_codon
Caption: Table_S3_SNVs_and_iSNVs  Click here for additional data file
Genes (10): GGCT GAA FBN2 GCA ITGA2B MPG SERPINA1 TAT GLYAT GCG
